Source: Rummagene, which extracts columns of genes from supplementary tables. Genes are given as human symbols even where the study used another organism, and not in the table's order.

Genes (209): PRSS1 DCAF5 CYP1A2 NFE2L2 CHEK1 ACHE PPARA MMP2 MMP10 SLPI IGFBP3 VCAM1 CHRM2 CALM1 EGFR RUNX1T1 PTGER3 HSPB1 RUNX2 CCND1 CAV1 OPRM1 MMP1 GABRA1 ERBB2 BAD DRD1 HAS2 MET EIF6 MAPK8 CRP AKT1 IL6 PPP3CA CHRM3 MGAM CHRM4 ODC1 PON1 VEGFA SELE NPEPPS CHRNA2 NFKBIA UGT1A1 CXCL10 NCOA2 CYP19A1 SCN5A ACP3 IL10RB XIAP KCNH2 RASSF1 APOB CTNNB1 SOAT2 COL1A1 DUOX2 CXCL2 ADCY2 POR IL1B RELA CYP1A1 ESR2 CASP3 PRKCB CTSD ADRA1B PLB1 HSP90AA1 SPP1 CYP1B1 INSRR SLC6A3 IL1A MAOB ACACA SERPINE1 NR3C2 BIRC5 NQO1 CAT HMGCR GRIA2 STAT1 ALOX5 ELK1 PTGES IFNGR1 MTTP E2F2 PPARG PCNA AHSA1 AKR1C3 MDM2 BCL2L1 HMOX1 SULT1E1 RASA1 IRF1 TNFSF15 PLAU SREBF1 HSPA5 AHR TOP2A TOP1 HK2 ABCC1 NR1I3 RB1 CHRM1 APP THBD PSMD3 PTGS1 NR1I2 AR GJA1 GOT1 BAX EGF HSF1 SLC2A4 FOS C1QB AKR1B1 JUN SLC6A2 CES1 TYR NOS2 RXRA ERBB3 PYGM SOD1 NCOA1 CDK1 NOS3 CHEK2 CCL2 NUF2 MPO CD40LG F2R ADRA1A DPP4 F3 PTGS2 CDK4 F7 GSTP1 CASP8 FASN ABAT GSK3B MCL1 TP63 IL4 GSTM2 RAF1 MAPK1 MMP3 CASP9 ADRB2 CHUK PARP1 OLR1 PGR DIO1 IL2 MAPK3 ESR1 CXCL11 MAPK14 PRKCA COL3A1 ICAM1 MMP9 ABCG2 GSR LDLR HIF1A PLAT CDK2 MYC SLC6A4 CASP7 GSTM1 PCOLCE MAP2 CCNA2 SOAT1 CDKN1A NCF1 CCNB1 E2F1 ALB IKBKB BCL2 CYP3A4 CLDN4 AKR1C1 PPARD IGF2
Column: mmc2.xls-Table_S1-Unnamed_3
Caption: Supplementary data 2

Genes (575): DPP4 NDUFA5 RPS11 NDUFA1 TNF ARPC2 HNRNPU TLR1 TXNL1 AKT2 RPL8 NR1H2 PSMC2 SRSF7 RUVBL2 C1QTNF1 ACTB FGL1 SOD1 VIL1 GHRL COX7B YWHAE PHGDH NDUFA6 ANGPTL8 FOXA2 TIMP1 MYO1D TAGLN DDIT3 EIF2S1 POSTN CEBPA SDHA RPS2 CCT2 VCP COX4I2 COX8C TRAF2 EIF4A3 NDUFS5 GSK3A GSK3B LGALS3BP CHI3L1 NDUFB6 GGT1 DGAT1 RAC1 ALB SCD NR1H3 UCP2 CYP1A2 NDUFS3 FGB RPS4X FAF2 MT-CO2 NDUFS8 DDX3X SDHC C1QTNF9 BCL2L11 CD14 MBOAT7 TNFRSF11B BGLAP TCF7L2 HSPA6 USP7 BMP6 RPS17 GFPT1 PPARGC1A AP2B1 RB1CC1 PRPF8 ATF3 SRSF6 GANAB SRSF1 NDUFS1 XBP1 EFTUD2 AHNAK IGFBP1 PNPLA2 RRBP1 RELA TPM2 COX4I1 LCP1 EIF3B MYO18A INS UQCRHL TUT4 PEG10 PIK3R2 ERLIN1 HMOX1 RPS15 INSR IRGM ARPC1B NPY CDH5 SLC25A48 UQCR10 COPA SPTAN1 RPL30 SDHD AVP LEP IMMT GDF15 RBP4 MYO6 MAPK8 SRSF4 IL18BP NDUFB8 ZC3H7B YBX1 NDUFS7 APPL1 HP PIK3R3 SF3B1 SERPINH1 SIRT5 PIK3CA PTEN UQCRFS1 NDUFAB1 KCTD14 NDUFS6 HUWE1 LRRFIP2 EIF2AK3 PRKAG1 TPM4 NFKB1 MATR3 UQCRQ FNDC5 RPS18 COX7A1 CCT3 RPL17-C18orf32 MTTP SIRT6 IKBKB RPL23A NRG4 SLC38A8 TP53 TNFRSF1A RTN4 CTNNB1 GPX1 SF3B3 RPL12 SIRT3 IL10 SLC2A1 NDUFA9 EIF3F APLN PTGS2 SREBF2 PNPLA3 PSMD2 THBD HJV IRS2 PABPC1 LPL PGAM5 CYP2E1 FGF19 MTHFR NDUFB10 PARP1 IRS1 TNFAIP3 AGRP PARVB GSTM1 DHX9 ATP2A2 ARPC4 CYC1 CCT5 NDUFA12 UQCRC1 CKAP4 UQCRB PPIB GCN1 ABCB7 NDUFB11 NCAN WNT3A LIPE EIF2AK4 HNRNPL COX6B2 TERT HSPA5 RPS15A CASP3 NR1I2 TPM3 DNAJA1 TMOD3 RPN1 PIK3R1 RPL7A MAP3K5 MYH9 APOB RTRAF PPARG TLR6 MYO1C PIK3CB MT-CO3 MYO1B LECT2 RBM14 CYP2B6 TUBA1C HSD17B13 MCM5 GCG MYH10 SEC16A SIRT4 PRKDC PRKAG2 ACOX1 PRL EIF4A1 PPARA NDUFS2 DDX17 NDUFV3 MAPK9 RPS3A SLC25A47 UQCR11 PADI4 IGF2BP1 RPL10A AGTR1 GRN RPL27 ADIPOR1 CCL5 EGR1 CXCL16 NDUFA8 ASS1 CYP2C19 RDH5 PCBP2 HYOU1 ACACA LYPLAL1 DHX15 NLRP3 GCKR ILF3 ACTR2 IL18 ADIPOR2 AHSG CLTC PDGFRB MLX NDUFB9 DNAJB11 SLC17A5 PDIA3 NDUFA10 EIF3E TF COX5B HFE AHSA1 RPL5 F2 PRKCD COL13A1 CASP8 EIF4G1 TNFRSF1B HSD17B11 UGDH SNRPD2 HSP90AA1 KRT18 LEPR APOA1 MYBBP1A MCM3 DPM1 SNRNP200 TARDBP LRPPRC UGT1A1 FTL JUN CCT8 ABCB11 BAX PEMT TM6SF2 RPL24 CLGN ACTR3 HSPD1 IDH1 IL1A CAT CD36 HSD11B1 FABP1 NPC1L1 HIF1A COLGALT1 DNAJC11 SDHB PRKAA1 TRPC4AP APOA5 GPLD1 PON1 ESM1 COXFA4 RPL10 LIN28B PCBP1 PRKAB2 RARRES2 PC RPS9 CFL1 SRRM2 COL3A1 ACSL3 CLU RPS23 ATP1A1 AGT SIRT1 LMNA RPL6 MMP2 FARSA PRMT7 MAP3K11 CFD FGF21 SLC25A12 SLC25A11 SHBG ILF2 RPL13 ENPP1 CCL19 RPS8 UQCRC2 AP2A1 SLC25A22 RETN PLPPR4 CYCS NTS MSL3 VIM SOD3 COX6A1 SERPINA12 COX7A2L SUB1 TRIB1 SULT2A1 ATXN2L NDUFV2 CAD SLC25A1 ADRB2 NDUFB1 PIK3CD NUDT21 CYP2D6 MLXIPL GLP1R TGFB1 SLC25A3 NDUFA11 FGF23 ATP5F1B SOCS3 GH1 NDUFA13 HNRNPA1 ADIPOQ CDC42 HNRNPA3 XRCC5 NNMT PRKAA2 HDAC8 FASLG PRKAG3 PKLR CYP3A4 NDUFB3 CCAR2 LIPA NDUFB2 AP2A2 HAMP MYH14 COX7A2 IL1B INSIG2 NDUFV1 NR1H4 TMC4 DHCR24 GPT DDX1 CYP2A6 ERLIN2 CRP SQSTM1 ATF4 LCN2 NDUFC1 BID GSTP1 RPL4 STAR YBX3 CXCL10 CPT1A PTX3 COX6A2 CANX HNRNPM OLR1 IGF1 HNRNPUL1 ACADL STAT3 GLUD1 MLXIP HADHA COXFA4L2 MT-CYB DDX46 CXCL8 IL6R SRRM1 FAS MCM7 ERN1 AKT3 ATAD3A PTBP1 FABP4 FASN LGALS3 TCP1 RTCB IL6 KLF6 TMPO NUCLEOLIN COX6C RPS6KA3 COX7C SERPINE1 SAMM50 HNRNPK NDUFB4 EIF3L CASP7 HNRNPF CYP2C8 RPLP2 TPM1 CYP2C9 MAPK10 NDUFA3 MT-CO1 IARS1 UQCRH ANXA2 SLC2A4 HLA-DQB1 COX8A TLR4 FETUB CAND1 SLC25A10 NDUFB5 SERPINA1 SHH PRDX1 COX6B1 PRKAB1 ITCH HNRNPC EBNA1BP2 ACACB IGF1R MSR1 PABPC4 APOC3 LIPC CD163 CTPS1 NDUFB7 EDC4 CCT4 SREBF1 HSPH1 RPL3 LDLR APOE NAMPT FADS2 PLIN2 SLC3A2 NDUFC2 RPL7 BIRC5 GC ICAM1 PUF60 HNRNPH1 EIF4A2 COX5A RUVBL1 COX7B2 RPL9 DDX5 GCLC YWHAQ ALPP AKT1 NDUFA7 MYL6B HMGCR SOD2 KRT8 CCL2 CALD1 NDUFA2 ADRB3 NDUFS4 CHUK P4HB EZH2 RXRA PPP1CA
Column: mmc2.xls-Table_S2-Table_S2_Potential_NAFLD_targets_from_the_GeneCards_database
Caption: Supplementary data 2

Genes (55): PPARA PTGS2 CRP OLR1 MMP2 HSPA5 PON1 CTNNB1 UGT1A1 BAX SREBF1 CAT DPP4 ICAM1 SERPINE1 MTTP CCL2 HSP90AA1 CYP3A4 CASP7 LDLR IL1B NR1I2 CASP8 HMGCR ACACA IKBKB HIF1A GSTM1 CHUK COL3A1 CYP1A2 MAPK8 ALB IL6 AKT1 BIRC5 SOD1 SLC2A4 GSK3B APOB HMOX1 GSTP1 CASP3 RXRA ADRB2 AHSA1 PPARG FASN CXCL10 RELA PARP1 JUN THBD IL1A
Column: mmc2.xls-Table_S3-Unnamed_1
Caption: Supplementary data 2

Paper: PMC9476824
